Source: Rummagene, which extracts columns of genes from supplementary tables. Genes are given as human symbols even where the study used another organism, and not in the table's order.

Genes (30): ADCYAP1, ADM, CCK, CGA, CHGA, CHGB, CRHR1, ECRG4, EDN3, GAL, GH1, GRP, HCRT, IAPP, IGF1, NMB, NPW, NPY, NTS, PDGFA, PENK, PNOC, SCG2, SCG5, SST, TAC1, TRH, UCN, UTS2B, VIP
Column: 1741-7007-8-28.nxml--Gene_symbol
Caption: match, and a subset of those was also detected in other song nuclei (Table **4**)  Identification of peptides in the four major song nucleiPOMCPENKTAC1CHGASCG1ADCYAP1VIPNTSSCG2CHGBSCG5TMSB

Genes (11): ADCYAP1, CHGA, CHGB, NTS, PENK, POMC, SCG2, SCG5, TAC1, TPM2, VIP
Column: 1741-7007-8-28.nxml--Prohormone
Caption: match, and a subset of those was also detected in other song nuclei (Table **4**)  Identification of peptides in the four major song nucleiPOMCPENKTAC1CHGASCG1ADCYAP1VIPNTSSCG2CHGBSCG5TMSB

Paper: PMC2873334
